Gene lists read by software from the paper's tables and supplementary files (Rummagene). Names were converted to human gene symbols, whatever the organism studied; row order is not kept.

Genes (8): ACE2, CBL, DTX1, MDM2, MIB1, NEDD4L, SYVN1, TBP
Column: 12931_2024_2953_MOESM1_ESM.docx-0-Target_Gene

Paper: PMC11363581
